Paper: PMC9886283 (part 3 of 238)
Gene lists read by software from the paper's tables and supplementary files (Rummagene). Names were converted to human gene symbols, whatever the organism studied; row order is not kept.

Column: Table1.XLSX-target_module_up_symbol-Unnamed_145
Caption: Click here for additional data file
Genes (2470): AAK1 AATF ABCA1 ABCA8 ABCB7 ABCC10 ABCC2 ABCC3 ABCC9 ABCD2 ABCE1 ABCG1 ABHD11 ABHD4 ABHD8 ACACA ACADSB ACBD3 ACO2 ACOT11 ACOT13 ACOT9 ACP5 ACP6 ACSF2 ACTN2 ACTN3 ACTR2 ACTR3 ACVRL1 ACYP2 ADA ADAM11 ADAM30 ADAMTS1 ADAMTS3 ADAMTS5 ADAMTS6 ADAMTS8 ADAMTSL2 ADAMTSL4 ADAP1 ADARB2 ADCY9 ADGRA2 ADGRE5 ADGRF5 ADGRG1 ADGRL2 ADGRL3 ADGRL4 ADIPOR1 ADK ADM2 ADORA3 ADPGK ADSS2 AEN AFAP1 AFG3L2 AGFG1 AGL AGPAT4 AGPAT5 AGR2 AGRN AGTR1 AHCYL2 AHNAK2 AIP AIRIM AJAP1 AK1 AK2 AKAP17A AKAP5 AKAP6 AKIRIN1 AKR1B1 AKR1C1 AKR1C3 AKR7A2 AKT1 AKT3 ALCAM ALDH18A1 ALDOA ALDOB ALG5 ALG8 ALMS1 ALOXE3 ALS2CL AMD1 AMOT AMPD1 AMPH ANAPC10 ANAPC5 ANGPTL2 ANGPTL7 ANK1 ANKRA2 ANKRD10 ANKRD6 ANO2 ANO3 ANP32B ANTKMT ANXA3 ANXA5 AP3B2 AP3S1 AP4E1 APAF1 APBA2 APC2 APEX2 API5 APLNR APMAP APOE APOL6 APPL1 APRT AQP1 AQP3 AQP9 AQR AR ARC AREG AREL1 ARF4 ARFGEF1 ARFGEF2 ARFIP2 ARHGAP1 ARHGAP24 ARHGAP44 ARHGAP45 ARHGAP5 ARHGEF12 ARHGEF3 ARHGEF6 ARID3A ARID5B ARL14 ARL2 ARL2BP ARL3 ARL6IP4 ARMC8 ARMCX2 ARPC1B ARPC4 ARPC5L ARSA ARSB ARSD ART4 ARVCF ASAP2 ASAP3 ASB13 ASB8 ASF1B ASIC2 ASIC3 ASNS ASNSD1 ASPH ASPM ASPN ASTN2 ATAT1 ATF3 ATG2A ATG4A ATOX1 ATP10B ATP11B ATP13A2 ATP1A1 ATP1A3 ATP1B2 ATP1B3 ATP5F1E ATP5IF1 ATP5MC2 ATP5MG ATP5MJ ATP5PB ATP5PF ATP6AP2 ATP6V0A1 ATP6V0B ATP6V1B2 ATP6V1C1 ATP6V1E1 ATRNL1 AURKA AVPR1A AXIN1 AXL B3GALNT1 B3GALT4 B3GAT3 B4GALT4 B4GALT5 B4GALT6 B4GAT1 B9D1 BACE1 BACH1 BAG5 BAHD1 BAMBI BATF BAZ1A BBC3 BBS4 BBS7 BCAN BCAR3 BCAS1 BCAT1 BCAT2 BCL2L10 BCL2L11 BCL2L13 BCL2L14 BCL6 BCL7B BCLAF1 BEAN1 BET1 BET1L BICDL1 BIRC5 BLCAP BLMH BLTP2 BLTP3B BNC1 BPHL BRD1 BRD2 BRF2 BRPF1 BRSK2 BSN BTBD8 BTG2 BTG3 BTN2A1 BTN2A2 BTN3A2 BTN3A3 BUB1 BUD31 BYSL BZW2 C14orf93 C1D C1QTNF1 C1RL C1orf174 C2CD2L C2CD3 C5 C5AR1 C6 C6orf47 C7 CA12 CA5B CA8 CAAP1 CABP1 CACFD1 CACNA1I CACNA2D2 CACNG2 CACNG3 CADM1 CALY CAMK2A CAMK2B CAMSAP2 CAP2 CAPN7 CAPZB CARD9 CASP10 CASP2 CASP3 CASP7 CBL CBLB CBLC CBX7 CCDC177 CCDC186 CCDC57 CCDC68 CCDC69 CCDC88A CCDC90B CCDC92 CCIN CCL19 CCL2 CCL20 CCL23 CCN2 CCNA2 CCNB1IP1 CCND1 CCNG1 CCNG2 CCNH CCNI CCNJL CCNL1 CCNO CCNT2 CCP110 CCR4 CCR7 CCRL2 CCS CD151 CD19 CD200 CD209 CD22 CD320 CD46 CD55 CD59 CD69 CD79B CD86 CDADC1 CDC14A CDC14B CDC25A CDC27 CDC37L1 CDC40 CDC6 CDC7 CDCA3 CDH1 CDH20 CDH22 CDIP1 CDK1 CDK10 CDK14 CDK19 CDK3 CDK5R1 CDK5R2 CDK6 CDK9 CDKL3 CDKN1A CDKN1C CDKN2D CDKN3 CDON CDR2 CEACAM6 CELSR1 CENPA CENPE CEP192 CEP68 CEPT1 CERK CETP CFAP45 CFAP46 CFAP69 CFAP74 CGGBP1 CGRRF1 CHAF1A CHCHD3 CHD4 CHEK2 CHKB CHMP1B CHMP2A CHMP5 CHMP6 CHN1 CHORDC1 CHP2 CHPT1 CHRD CHRDL1 CHST12 CHTOP CHUK CIC CILP CKS1B CLASRP CLCA4 CLCC1 CLCN4 CLCN7 CLDN11 CLEC10A CLEC5A CLIC1 CLINT1 CLK3 CLPB CLSTN3 CNIH1 CNIH4 CNKSR1 CNNM4 CNOT2 CNOT4 CNOT9 CNP CNR2 CNTLN COA1 COBL COCH COL13A1 COL4A5 COL5A3 COL6A3 COL8A2 COMMD10 COMMD4 COMMD8 COPS6 COQ3 COQ8A CORO2A CORT COX11 COX15 COX5B COX6B1 COX7A1 COX7A2 CPE CPED1 CPPED1 CPSF1 CPVL CRADD CRAT CREB3 CREB3L1 CREBZF CREG1 CRELD2 CRHBP CRHR1 CRIP1 CRLF3 CRTAP CRYL1 CRYZ CS CSAD CSE1L CSF1 CSF1R CSF3R CSNK1E CSPG4 CSPP1 CST3 CSTB CTBP2 CTDNEP1 CTLA4 CTNNAL1 CTNND1 CTNS CTR9 CTRL CTSF CTSK CTSZ CUL7 CUX1 CWC25 CWH43 CXCL1 CXCL2 CXCR3 CXCR4 CYB561 CYB561D2 CYB5B CYB5R3 CYB5R4 CYBB CYBC1 CYBRD1 CYFIP2 CYP1B1 CYP2D6 CYP39A1 CYP3A4 CYP3A5 CYP51A1 CYTH1 CYTH2 CYTH4 CZIB DAGLA DAPP1 DARS1 DAZAP1 DAZAP2 DBF4 DCAF1 DCAF6 DCLK1 DCLK2 DCLRE1B DCP1A DCPS DCTN5 DCTN6 DCUN1D4 DDRGK1 DDX3Y DDX43 DDX47 DDX50 DDX56 DELE1 DENND1C DENND2A DENND2D DENND6B DEPP1 DERL1 DESI2 DGCR8 DGKG DGKI DHCR24 DHDDS DHRS7B DHX29 DHX32 DHX35 DHX8 DHX9 DIAPH2 DIP2C DIPK2B DIRAS2 DKC1 DKK1 DKK3 DLEC1 DLG3 DLGAP5 DLL3 DNAAF2 DNAAF5 DNAI4 DNAJA1 DNAJC11 DNAJC15 DNAJC17 DNAJC28 DNAJC3 DNAJC7 DNALI1 DNM3 DNPH1 DOC2A DOCK2 DOCK3 DOCK9 DOK1 DOK4 DOLK DPH5 DPP8 DPY19L1 DPYD DPYSL3 DRAP1 DRC3 DRC8 DRG1 DRICH1 DSC1 DSCC1 DSG1 DSTYK DTX3 DUSP10 DUSP2 DYM DYNC1LI1 DYNLL1 E2F2 E2F4 E2F6 E4F1 EAPP EBAG9 EBI3 ECD ECHDC2 ECHS1 ECI2 EDEM1 EDN3 EDNRB EDRF1 EEF1A1 EFCAB14 EFNB1 EFR3B EFS EGF EIF1 EIF1AX EIF2B4 EIF2S2 EIF2S3 EIF3A EIF3B EIF3G EIF3H EIF3I EIF3J EIF4A1 EIF4A3 EIF4B EIF4EBP1 EIF4G2 EIF4H EIF5 ELAVL1 ELAVL2 ELF3 ELF4 ELL ELOA ELP5 EMC1 EMC3 EMC9 EMCN EMD EMILIN1 EML1 EML2 EMP1 EMP3 EMSY ENDOG ENO1 ENTREP1 ENTREP2 ENTREP3 EPB41L3 EPHA3 EPHB2 EPHX2 EPM2A EPOR EPPK1 EPS15L1 ERAP1 ERAP2 ERBB2 ERBB3 ERBB4 ERCC3 ERH ERLIN1 ERMAP ERN1 ERO1B ESM1 ESR2 ESYT1 ETNK2 EVL EXOSC7 EXOSC8 EXTL3 EYA3 EZR FAAH FADS3 FAIM FAM110D FAM131B FAM174C FAM216A FAM222B FAM50A FAM8A1 FANCA FANCC FARS2 FASTKD3 FASTKD5 FAT1 FAXDC2 FBLN5 FBXL18 FBXL6 FBXL7 FBXO22 FBXW11 FBXW4 FCHSD2 FCN3 FCRL2 FDXR FEM1B FEZ2 FEZF2 FFAR3 FGF5 FGFR2 FGFR3 FGL2 FHOD1 FIG4 FILIP1L FIRRM FLNC FLOT2 FLT3LG FN3KRP FOLR3 FOXA1 FOXF2 FOXK2 FOXN1 FOXO3 FOXRED2 FPGT FPR1 FPR3 FRMD4A FRMPD1 FRS2 FRS3 FSD1 FXYD6 FZD4 FZD5 G3BP2 GAA GAB1 GABBR2 GABRA1 GABRA4 GABRB1 GABRD GABRG2 GAD2 GAGE1 GALNT1 GALT GARRE1 GAS6 GASK1B GATA2 GATA3 GATD3 GCK GCKR GCN1 GDAP1L1 GDF10 GDF11 GDPD3 GDPD5 GEM GEMIN6 GFER GFOD1 GFPT1 GHR GID4 GINS1 GINS2 GIPC2 GJA4 GJA5 GJC1 GLB1 GLI2 GLOD4 GLRX GLTP GMDS GMFB GNA11 GNA12 GNA15 GNAI2 GNB1L GNB5 GNG10 GNG12 GNG13 GNG5 GNG7 GNL3 GOLGA4 GOLGA5 GOSR1 GP5 GPATCH1 GPATCH8 GPC1 GPLD1 GPNMB GPR135 GPR137 GPR153 GPR183 GPR22 GPR37 GPR63 GPR85 GPSM3 GPT GRAMD1C GRAMD2B GREM1 GRIA4 GRIK4 GRIN1 GRINA GRM3 GRM5 GRN GSDME GSK3A GSPT1 GSS GSTA4 GSTK1 GSTM3 GSTM5 GSTZ1 GTF2A2 GTF2E2 GTF2F1 GTF2H5 GTF3C1 GTF3C4 GTPBP2 GTPBP3 GUCY1A1 GUCY1B1 GUF1 GUK1 H2AC18 H2AZ2 H2BC21 H2BC5 H2BC9 H3-3B HACD2 HADH HAPLN2 HARS1 HARS2 HAUS4 HBQ1 HCFC2 HCLS1 HCN2 HDAC1 HDAC11 HDAC9 HEATR1 HEATR6 HECA HEG1 HELLS HEPH HERC1 HGH1 HIC2 HIF1AN HIGD1B HIKESHI HINFP HIPK1 HIPK2 HIVEP1 HK2 HLA-DPB1 HLA-DRA HLA-E HLA-F HMG20B HMGCS1 HMGN4 HMGXB3 HNRNPA2B1 HNRNPH3 HNRNPR HNRNPUL1 HOMER2 HOOK2 HOXA10 HOXA3 HOXA6 HOXC6 HOXD3 HP HPCA HPCAL4 HPGDS HPS1 HR HS1BP3 HS2ST1 HS3ST1 HS3ST2 HSD17B14 HSD17B6 HSD17B7 HSF1 HSF2 HSP90AA1 HSPA14 HSPB3 HSPBP1 HSPD1 HSPH1 HTATSF1 HTN3 HTR1E HTR2A HTR2B HTRA1 HYAL1 HYOU1 IARS2 IBTK ICAM3 ICAM5 ICMT ID2 IDI1 IDS IER3 IFFO1 IFI27 IFI35 IFIH1 IFIT3 IFRD1 IFT122 IFT38 IFT52 IFT70A IGF1 IGF1R IGF2BP2 IGFBP3 IGFBP5 IGFBP6 IGSF1 IK IKBKB IKBKE IKBKG IKZF3 IL13RA2 IL15RA IL18R1 IL1B IL1R1 IL20RA IL27RA IL2RG IL36R IL4R IL7 ILKAP IMP3 IMP4 IMPA1 IMPDH1 IMPDH2 INF2 INO80B INPP4B INPP5A INPP5J INSM1 INTS12 INTS13 INTS15 INTS9 IQSEC2 IRAG2 IREB2 IRF7 IRF9 IRX5 ISG20 ISG20L2 ISOC2 ITGA7 ITGAV ITGB5 ITPK1 ITPKA ITPKB ITPKC ITPR3 IVNS1ABP JAM2 JARID2 JCAD JPT1 JRKL JTB KALRN KANK3 KATNA1 KBTBD11 KCNA1 KCNA5 KCNAB3 KCNC1 KCND1 KCNJ10 KCNJ3 KCNK1 KCNK12 KCNK2 KCNMB4 KCNN1 KCNN3 KCNV1 KCTD13 KCTD17 KCTD5 KDELR2 KDM1A KDM2A KDM5A KDM5B KDM5C KDM6A KDM8 KDR KDSR KERA KHDC4 KHDRBS1 KHDRBS2 KIAA0319 KIAA0513 KIF1C KIF20A KIF3C KIF4A KIFC3 KIRREL1 KIT KITLG KL KLF3 KLHDC10 KLHDC2 KLHDC3 KLHL12 KLHL24 KLHL26 KLHL36 KLHL9 KLK1 KNL1 KNOP1 KNTC1 KPNA1 KRCC1 KREMEN2 KRT10 KRT2 KRT5 KTN1 LAMB1 LAMB4 LAMC1 LAMTOR2 LAMTOR5 LATS1 LAX1 LCMT2 LDAF1 LDLRAP1 LEPR LGI1 LHX2 LIF LIFR LILRA3 LILRB2 LIMS1 LIN37 LMBR1L LMNB1 LMO2 LMO4 LNPEP LONRF3 LOX LOXL2 LPL LPP LRCH3 LRFN3 LRIG1 LRIG2 LRP1B LRP4 LRP5 LRRC42 LRRK1 LRRTM4 LSM14B LSM4 LSM5 LST1 LTBP3 LTBP4 LTF LUC7L3 LYN LYRM1 LYRM4 LYVE1 LZTS1 MAF MAFB MAGEL2 MAL MAN2B1 MANBA MANF MAP1A MAP1LC3B MAP2 MAP2K5 MAP3K10 MAP3K11 MAP3K5 MAP3K8 MAP3K9 MAP4K3 MAPK1 MAPK14 MAPK1IP1L MAPK6 MAPK7 MAPK8IP1 MAPK8IP2 MAPK8IP3 MAPKAPK2 MARCKSL1 MARF1 MARK2 MARK3 MAST2 MAST3 MATCAP2 MATK MATN2 MATR3 MAU2 MBD1 MBD4 MBOAT7 MCC MCF2 MCM10 MCM3AP MCOLN1 MCPH1 MCRS1 MDC1 MDH1 ME1 ME2 MECP2 MED1 MED12 MED13L MED14 MED17 MED23 MED24 MED28 MED8 MEGF8 MEOX2 MEST METAP1 METAP2 METTL25B METTL8 METTL9 MFGE8 MFSD1 MFSD6 MGAT1 MGAT2 MGAT3 MGAT4C MGST3 MID2 MINDY1 MIS12 MISP MKRN2 MKS1 MLEC MLLT11 MME MMP1 MMP14 MMP15 MMP17 MMP24 MMP27 MN1 MNT MOB1A MOCS1 MOG MON1B MON2 MOSPD1 MPDU1 MPHOSPH10 MPHOSPH9 MPI MPP1 MPZL2 MR1 MRC2 MRM2 MRNIP MROH7 MRPL12 MRPL17 MRPL23 MRPL42 MRPL44 MRPS10 MRPS14 MRPS2 MRPS35 MRPS7 MS4A2 MSL1 MSRB1 MT1F MTAP MTCH2 MTCL2 MTF2 MTFR1 MTG1 MTHFD2 MTIF2 MTOR MTR MTRF1 MVK MX2 MXD1 MXRA5 MYBL1 MYBPH MYDGF MYL6 MYO16 MYO1E MYO5A MYO9B MYOM2 MYRIP MYT1 MZB1 MZF1 NABP2 NADK NALF2 NANS NAP1L1 NAP1L2 NAP1L3 NAPA NARS1 NAV3 NBPF10 NBR1 NCAN NCAPD2 NCAPG NCAPH NCF2 NCF4 NCOR1 NCOR2 NCS1 NDC1 NDEL1 NDUFA10 NDUFB2 NDUFB3 NDUFB6 NDUFB7 NDUFS1 NDUFS4 NDUFS6 NDUFS8 NDUFV1 NEB NEBL NECTIN3 NEFM NEK2 NEK4 NEK9 NELFB NEMF NETO2 NF2 NFATC3 NFATC4 NFE2L3 NFIL3 NFKBIA NFKBIB NFKBIE NFKBIL1 NFRKB NFS1 NHERF2 NHLH1 NHP2 NIPA2 NIPAL3 NIPBL NIPSNAP3B NIT1 NIT2 NME5 NNT NOC3L NOD1 NOL12 NOL8 NONO NOP16 NOVA2 NPC1 NPC2 NPIPA1 NPLOC4 NPM1 NPM3 NPR3 NR2E1 NR2F1 NR3C1 NR4A2 NR6A1 NRTN NRXN1 NSF NSL1 NSUN5 NT5C2 NT5DC2 NT5DC3 NTF3 NUAK1 NUDC NUDT1 NUDT3 NUFIP1 NUP188 NUP42 NUP85 NUP93 NUSAP1 NXF1 NXPH3 NXPH4 OAS1 OAS3 ODR4 OGA OLFML3 OMD OPCML OPLAH OR12D2 ORC4 ORM1 OS9 OSBP OSBP2 OSBPL11 OSGIN2 OSMR OSR2 OXSR1 P2RX5 P3H2 PA2G4 PACC1 PACS2 PAK4 PAK5 PALM PAN2 PANK3 PAOX PAPOLG PARM1 PARP11 PAX3 PAX6 PCBD1 PCBP4 PCDH7 PCDH9 PCDHA9 PCDHB11 PCDHB6 PCDHGA3 PCDHGC3 PCGF1 PCGF2 PCLAF PCSK1N PCYOX1 PDCD6 PDE3B PDE4A PDE6B PDE6D PDE8B PDHX PDK4 PDLIM2 PDLIM3 PDPK1 PDYN PDZD7 PECR PEMT PEPD PES1 PEX16 PEX19 PEX26 PFDN4 PFKFB3 PGAP1 PGGHG PGM5 PGS1 PHC1 PHF1 PHKG1 PHKG2 PHLPP2 PHYH PHYHIP PI4K2A PI4KA PIAS4 PID1 PIGA PIGR PIGT PIK3C2G PIK3C3 PIK3CA PIN1 PIN4 PINK1 PIP5K1A PISD PKD1 PKIG PLA2G15 PLA2G2A PLA2R1 PLCB3 PLCG1 PLCXD1 PLEK2 PLEKHF1 PLEKHO1 PLK3 PLOD2 PLP1 PLP2 PLSCR3 PLTP PLVAP PLXNA3 PMAIP1 PMM1 PNKP PNN PNOC POLA2 POLDIP2 POLE2 POLQ POLR1C POLR1F POLR2C POLR3D POLR3K POMT2 POP4 POP5 POU6F1 PPA2 PPDPF PPFIA3 PPIA PPID PPM1F PPM1G PPP1CA PPP1CC PPP1R37 PPP1R8 PPP2CA PPP2R2A PPP2R3B PPP2R5B PPT2 PRCP PRDM1 PRDM2 PRDM5 PRDX1 PRDX2 PRDX3 PRELID3B PRICKLE3 PRIM1 PRKAB1 PRKAB2 PRKAG1 PRKCD PRKCG PRKCH PRKCQ PRKD2 PRKG1 PRKX PRLR PROS1 PROX1 PRPF3 PRPF38B PRPH2 PRPS2 PRPSAP2 PRR15L PRRC2A PRRC2C PRRG1 PRSS16 PRSS8 PRX PSAT1 PSD PSEN1 PSMA3 PSMA5 PSMA6 PSMB3 PSMB4 PSMB9 PSMC3 PSMC4 PSMD1 PSMD10 PSMD12 PSMD14 PSMD3 PSME3 PSME4 PSTPIP2 PTBP1 PTCD2 PTCH1 PTDSS1 PTGER3 PTGIR PTK2 PTK2B PTK7 PTN PTPN1 PTPN14 PTPN2 PTPN7 PTPRF PTPRH PTPRK PTPRO PTPRU PTTG1 PUM3 PUS1 PUS7 PXMP2 PYCR3 PYGB PYGO1 QPCT QSER1 QTRT2 R3HCC1L R3HDM2 RAB11B RAB11FIP5 RAB13 RAB14 RAB15 RAB21 RAB22A RAB29 RAB31 RAB38 RAB40C RAB4A RAB4B RAB5A RAB5C RAB5IF RAB6B RAB7A RAB8B RAB9A RABEP2 RABIF RAD51C RAD52 RAD54B RAD9A RAE1 RAF1 RAI2 RALY RALYL RANBP10 RANBP6 RAP1GAP RAP2A RARB RARRES1 RARS1 RASA4 RASGRP3 RASSF2 RBBP4 RBBP7 RBBP8 RBCK1 RBFOX1 RBKS RBL2 RBM14 RBM15 RBM25 RBM34 RBM42 RBM47 RBM6 RBM8A RCAN1 RCN2 RCOR1 RECQL REEP4 RER1 RERGL RETREG3 RFX3 RFX5 RGL2 RGP1 RGS12 RGS16 RHCE RHOB RHOC RHOQ RIC3 RIC8A RIF1 RIPK1 RIT2 RLF RMC1 RNASEH2A RNASEL RNASET2 RND2 RNF10 RNF103 RNF111 RNF122 RNF125 RNF139 RNF146 RNF19B RNF24 RNF25 RNF4 RNF40 RNF43 RNF44 RNMT RNPEPL1 RO60 ROBO1 ROCK2 RORA RORC RPA1 RPA4 RPIA RPL10 RPL11 RPL12 RPL13 RPL13A RPL15 RPL18 RPL23A RPL24 RPL26 RPL27A RPL29 RPL31 RPL32 RPL35 RPL35A RPL36AL RPL37A RPL39L RPL41 RPL7A RPLP0 RPN2 RPP38 RPRM RPS13 RPS14 RPS15A RPS20 RPS21 RPS23 RPS24 RPS27 RPS3 RPS3A RPS5 RPUSD2 RRAGA RRAGB RRBP1 RRP1B RRP8 RSAD1 RSRP1 RTCB RTL8C RUNX1 RUNX1T1 RUNX2 RUSC1 RUSC2 RUVBL1 RWDD1 RXRG RYBP RYR3 S100A10 S100A13 S100PBP S1PR1 S1PR5 SAC3D1 SACS SAFB SAFB2 SALL1 SALL2 SAMD4B SAMD9 SAMM50 SAR1B SARDH SART3 SBNO1 SCAF8 SCAMP1 SCAMP2 SCAPER SCCPDH SCMH1 SCN2B SCN3A SCN3B SCN4A SCN8A SCNN1A SCO2 SCP2 SCRN3 SDC4 SDF2 SDHB SDR39U1 SDS SEC22A SEC23A SEC23B SEC23IP SEC24A SEC61A1 SEC61B SEC63 SECISBP2L SELENBP1 SELL SEMA6A SENP7 SEPHS2 SERF2 SERINC5 SERP1 SERPINB13 SERPINH1 SESN1 SET SETD1A SETD1B SETD4 SF3B3 SFN SFXN1 SGCB SGSM2 SH2B1 SH2B2 SH3GL1 SH3GLB1 SHC1 SHFL SHISAL1 SHOX2 SHROOM2 SIAH1 SIDT2 SIGLEC9 SIRT1 SIRT3 SIRT4 SKA1 SKIC2 SKIC8 SKP1 SLC12A5 SLC12A7 SLC14A1 SLC17A5 SLC19A2 SLC1A1 SLC1A4 SLC1A6 SLC20A1 SLC22A17 SLC22A5 SLC23A2 SLC24A3 SLC25A13 SLC25A15 SLC25A17 SLC25A20 SLC26A2 SLC27A2 SLC27A3 SLC27A6 SLC28A3 SLC2A10 SLC2A11 SLC30A1 SLC30A9 SLC35A2 SLC35D2 SLC35G2 SLC37A4 SLC39A4 SLC43A1 SLC49A3 SLC4A8 SLC50A1 SLC67A2 SLC68A1 SLC6A1 SLC6A12 SLC6A2 SLC7A11 SLC8A1 SLC8A2 SLC8B1 SLC9A6 SLC9A7 SLC9A8 SLC9D1 SLCO3A1 SLIRP SLITRK3 SLK SMARCA1 SMARCD1 SMARCD2 SMARCE1 SMC1A SMC3 SMC4 SMG1 SMIM7 SMOX SMS SNAI1 SNAPC1 SNF8 SNRPA SNRPA1 SNRPC SNRPD1 SNRPE SNRPF SNRPG SNTB1 SNUPN SNW1 SNX10 SNX11 SNX13 SNX24 SNX27 SOAT1 SOCS2 SOCS3 SOCS7 SORBS3 SORCS3 SORD SORL1 SOS1 SOWAHC SOX13 SOX2 SOX3 SOX4 SP2 SPAG16 SPAG7 SPATA7 SPCS1 SPDEF SPDL1 SPG21 SPIN1 SPINT2 SPRR1A SPRYD7 SPSB3 SPTLC2 SRC SREK1IP1 SRGAP3 SRM SRP54 SRP72 SRPRB SRRM1 SRSF10 SRSF3 SRSF6 SS18 SS18L2 SSBP1 SSR1 SSR2 SSRP1 SSX7 ST13 ST18 ST3GAL2 ST3GAL5 ST6GAL1 ST6GALNAC2 ST7 ST8SIA3 STAMBP STAP2 STARD5 STC1 STC2 STEAP3 STIMATE STK10 STK38 STK39 STK4 STOML2 STRN STS STT3A STUM STX16 STXBP1 STXBP5L SUB1 SULF1 SULT1E1 SULT2B1 SUMO3 SUPT16H SUPT4H1 SUPT6H SUPT7L SV2A SYF2 SYK SYNCRIP SYNE2 SYNE3 SYNGR1 SYNJ1 SYP SYPL1 SYT5 SZT2 TAC1 TAC3 TACC2 TACSTD2 TADA3 TAF1 TAF10 TAF1C TAF1D TAF4 TAF4B TAF6L TAF7 TAL1 TANK TAOK2 TAP2 TAS2R16 TASL TATDN2 TBC1D15 TBC1D17 TBC1D2B TBC1D4 TBC1D9B TBCB TBK1 TBP TBX1 TBX19 TBX2 TBX5 TBXAS1 TCAF1 TCEA2 TCEAL2 TCF20 TCIM TCL1A TCOF1 TCTA TCTN1 TDP1 TDP2 TEAD4 TECR TEFM TEK TELO2 TES TESC TESK2 TEX264 TEX30 TF TFAP2A TFB2M TFCP2 TFE3 TFEB TFF3 TFR2 TGFB2 TGFB3 TGS1 THAP1 THAP10 THBS1 THBS3 THBS4 THG1L THOC1 THUMPD2 TIE1 TIMELESS TIMM10 TIMM44 TIPRL TJP3 TKFC TLCD3A TLR6 TM2D1 TM6SF1 TM7SF2 TM9SF3 TMBIM6 TMCO1 TMED1 TMED2 TMED3 TMEM106C TMEM109 TMEM11 TMEM127 TMEM144 TMEM14A TMEM164 TMEM176B TMEM185B TMEM208 TMEM222 TMEM259 TMEM268 TMEM33 TMEM35A TMEM43 TMEM59 TMEM63A TMEM74B TMEM94 TMEM9B TMF1 TMLHE TMOD3 TMPO TMX4 TNFAIP2 TNFRSF10B TNFRSF10D TNFRSF11B TNFRSF25 TNFSF8 TNFSF9 TNNI3 TNNI3K TNS3 TOB1 TOLLIP TOM1 TOM1L2 TOP2A TOP2B TOPBP1 TOPORS TOR1AIP1 TOR3A TOX4 TP53AIP1 TPM1 TPP1 TPR TPRKB TPSB2 TPT1 TPX2 TRA2B TRAF3IP2 TRAK1 TRAPPC13 TRAPPC4 TREM1 TRHDE TRIM13 TRIM2 TRIM26 TRIM3 TRIM37 TRIM44 TRIM45 TRIM46 TRIM62 TRIP10 TRIP12 TRIP13 TRMT1L TRPC6 TRPM2 TSC22D2 TSC22D3 TSKS TSNAXIP1 TSPAN13 TSPAN6 TSPAN8 TSPAN9 TSPYL1 TTBK2 TTC19 TTC22 TTLL3 TTLL5 TTLL7 TTYH1 TUBB TUBG1 TUBGCP3 TUBGCP5 TUG1 TUSC2 TUSC3 TUT7 TWF1 TXN2 TXNL4A TXNL4B TXNRD2 TYK2 TYW2 U2AF1 U2AF2 U2SURP UAP1 UBA1 UBAP2L UBE2C UBE2D2 UBE2E1 UBE2J1 UBE2L6 UBE2O UBE2S UBE2W UBE2Z UBE3C UBL3 UBQLN2 UBR2 UBR7 UCHL3 UCHL5 UCP3 UEVLD UFM1 UGGT1 UGGT2 ULK1 UNC13A UNC13B UNC45A UNC5B UNC5C UNC93B1 UPF3A UQCRC1 UQCRH USF2 USP15 USP20 USP21 USP27X USP36 USP49 USP7 UTP14A UVRAG UXT VANGL1 VAPB VARS1 VASP VAV1 VAV3 VBP1 VCP VCPIP1 VDAC3 VDR VEGFB VHL VIP VLDLR VNN1 VNN2 VPS13D VPS35 VPS37C VPS4A VPS52 VPS8 VRK3 VWA5A VWA8 WAC WAPL WASHC5 WBP1L WDHD1 WDR1 WDR12 WDR19 WDR26 WDR43 WDR47 WDR7 WDR73 WDR77 WDR82 WDTC1 WFS1 WIPF2 WIPI2 WNK1 WNT11 WSB2 WWC2 XAB2 XPNPEP1 XRCC4 YARS1 YARS2 YBX1 YEATS2 YIPF3 YIPF4 YLPM1 YTHDC1 YTHDF2 YTHDF3 YWHAH YWHAZ ZBED2 ZBTB18 ZBTB25 ZBTB39 ZBTB44 ZBTB7B ZC3H4 ZCCHC14 ZCCHC8 ZDHHC14 ZDHHC24 ZDHHC3 ZEB1 ZFAND3 ZFP36L2 ZFP69B ZKSCAN3 ZKSCAN4 ZMAT4 ZMIZ1 ZMPSTE24 ZMYM1 ZMYM5 ZMYND8 ZNF132 ZNF134 ZNF146 ZNF148 ZNF154 ZNF180 ZNF189 ZNF195 ZNF207 ZNF215 ZNF217 ZNF219 ZNF224 ZNF225 ZNF227 ZNF239 ZNF273 ZNF280B ZNF280D ZNF329 ZNF334 ZNF337 ZNF34 ZNF384 ZNF385D ZNF415 ZNF446 ZNF451 ZNF500 ZNF512B ZNF550 ZNF551 ZNF580 ZNF586 ZNF606 ZNF609 ZNF638 ZNF652 ZNF654 ZNF668 ZNF672 ZNF7 ZNF706 ZNF74 ZNF750 ZNF783 ZNF787 ZNF804A ZNF839 ZNF93 ZSCAN18 ZSCAN9 ZWILCH
